Paper: PMC10609143
Source: Rummagene, which extracts columns of genes from supplementary tables. Genes are given as human symbols even where the study used another organism, and not in the table's order.

Column: molecules-28-07193.nxml--Isoforms; molecules-28-07193.nxml--CYP450_Isoform
Caption: 200 ng/mL in ACN. The specific probe substrates, metabolites, and inhibitors are presented in **Table 4**  List of specific CYP450 probe substrates, metabolites, and inhibitorsCYP1A2CYP2A6CYP2B6CYP2C9CYP2D6CYP2E1CYP3A4
Genes (7): CYP3A4 CYP2E1 CYP2B6 CYP2A6 CYP2C9 CYP1A2 CYP2D6
